Paper: PMC11286937
Source: Rummagene, which extracts columns of genes from supplementary tables. Genes are given as human symbols even where the study used another organism, and not in the table's order.

Column: 41598_2024_Article_68437.nxml-Table_3-Gene; 41598_2024_68437_MOESM1_ESM.docx-1-Gene; 41598_2024_68437_MOESM1_ESM.docx-2-Gene; 41598_2024_68437_MOESM1_ESM.docx-3-Gene
Genes (7): HERC2, IRF4, MFSD12, OCA2, SLC24A5, SLC45A2, TYR
